Paper: PMC11787193 (part 11 of 11)
Gene lists read by software from the paper's tables and supplementary files (Rummagene). Names were converted to human gene symbols, whatever the organism studied; row order is not kept.

Column: 441_2024_3933_MOESM1_ESM.xlsx-EATDS_RPL30_C3-Genes
Genes (1385): A4GALT, AAK1, AASDH, ABCF1, ABI1, ABL1, ACAP2, ACCS, ACIN1, ACOX1, ACSL4, ACSL5, ACTB, ACTN1, ACTN4, ACTR1B, ACTR2, ADAM12, ADAM19, ADAM9, ADAMTS2, ADAMTSL3, ADD1, ADD3, ADGRE5, ADM, ADNP, AEBP1, AEBP2, AFDN, AFF4, AGFG1, AGO1, AGPAT1, AGPAT5, AGTR1, AHCYL1, AHR, AIDA, AIMP1, AK4, AKAP9, ALDH18A1, ALDH1L2, ALDH7A1, ALKAL1, ALKBH7, AMD1, AMFR, AMOTL2, ANAPC15, ANGPTL2, ANKIB1, ANKMY2, ANKRD11, ANKRD12, ANKRD13A, ANKRD17, ANPEP, ANTKMT, ANTXR1, ANTXR2, ANXA4, AP1G1, AP2A2, AP2B1, AP3B1, AP3D1, APC, API5, APIP, APLP2, APMAP, APP, APPL1, ARB2A, ARCN1, ARF5, ARFGAP3, ARFGEF1, ARGLU1, ARHGAP1, ARHGAP21, ARHGAP28, ARHGAP35, ARHGAP42, ARHGAP5, ARHGEF11, ARHGEF12, ARHGEF2, ARID1B, ARID4A, ARID5B, ARL5A, ARL8B, ARMC1, ARMC10, ARNT2, ARPC2, ARPC5, ASAP1, ASAP3, ASCC3, ASH1L, ASPH, ASPN, ATF6, ATF7IP, ATL3, ATMIN, ATOSB, ATP11B, ATP2A2, ATP2B4, ATP2C1, ATRX, AZIN1, B4GALT1, B4GALT2, BABAM1, BACH1, BCAT1, BCL2L13, BCL6, BEX3, BGN, BICC1, BIRC2, BIRC6, BLOC1S6, BLTP3B, BMP1, BMPR1A, BMPR2, BNIP3L, BOD1L1, BPTF, BRD10, BRD3, BRD9, BST2, BTBD2, BTBD7, C15orf40, C18orf21, C1QTNF1, C1QTNF12, C1orf122, C1orf198, C1orf53, C3orf38, C5orf15, C5orf24, C6orf62, CAB39, CAB39L, CALCOCO2, CALD1, CALHM5, CALU, CAMK2D, CAMK2G, CAMSAP2, CAP1, CAPN1, CAPN2, CAPNS1, CAPRIN1, CAPZA1, CARM1, CARNMT1, CAST, CAVIN1, CBFB, CCAR1, CCDC112, CCDC50, CCDC6, CCDC62, CCDC88A, CCN2, CCN5, CCNC, CCND2, CCND3, CCNG1, CCNI, CCNY, CCNYL1, CCPG1, CCSER2, CD164, CD276, CD2AP, CD34, CDC37L1, CDC42, CDC42BPA, CDC42EP3, CDC42SE1, CDH11, CDH13, CDK12, CDK14, CDKN1A, CDR2, CDV3, CEBPG, CEMIP, CEP164, CEP170, CEP20, CEP290, CEP83, CERCAM, CETN3, CFAP90, CFDP1, CFL2, CHCHD5, CHD1, CHLSN, CHMP6, CHPF2, CHPT1, CHRDL1, CHSY1, CIB2, CIC, CIRSR, CLASP1, CLDND1, CLIC4, CLINT1, CLIP1, CLMP, CLPTM1L, CLSTN1, CMBL, CNDP2, CNEP1R1, CNOT7, COL12A1, COL14A1, COL15A1, COL18A1, COL1A2, COL3A1, COL4A2, COL5A1, COL5A2, COL6A1, COL8A1, COLGALT1, COMMD6, COPA, COPB1, COPS7A, COX17, COX7A2L, CPNE1, CREB3L1, CREG1, CRIM1, CRKL, CRLS1, CRTAP, CSDE1, CSF1, CSNK1G1, CSNK1G3, CTDSP1, CTDSP2, CTNNA1, CTNNB1, CTNND1, CTSA, CTSB, CTSD, CTTN, CUEDC1, CUL1, CUL4B, CUX1, CYBRD1, CYP1B1, CYP20A1, DAB2, DACT3, DAG1, DAPK3, DBN1, DCAF5, DCAF6, DCAF7, DCBLD1, DCBLD2, DCN, DCTN5, DDAH2, DDB1, DDX1, DDX17, DDX19B, DDX3X, DDX5, DENND2B, DENND5A, DESI2, DHRS3, DHX29, DHX36, DIAPH2, DICER1, DIP2B, DIPK1A, DKK3, DLD, DLGAP4, DLST, DNAJB4, DNAJC10, DNAJC14, DNM2, DPF2, DPY19L3, DPYSL3, DST, DUSP22, DVL1, DYNC1I2, DYNC1LI1, DYNC1LI2, DYNLL2, DYNLT3, ECM2, EDN1, EEA1, EEF1A1, EEF1B2, EEF1G, EEF2, EFEMP1, EFEMP2, EFNB1, EFR3A, EGFR, EHBP1, EHBP1L1, EHD1, EIF2A, EIF2AK2, EIF2AK4, EIF3A, EIF3G, EIF3H, EIF4A2, EIF4B, EIF4G2, EIF4G3, EIF5A2, ELF2, ELK3, EMC10, EMILIN1, EMILIN2, EML4, ENAH, ENDOV, ENG, ENHO, ENSA, ENTREP3, EP300, EPAS1, EPB41L2, EPHX1, ERBIN, ERLEC1, ESD, ESF1, ESYT2, ETFDH, EVL, EXOC1, EXOC2, EXOC5, EXT1, FAABTP, FADS2, FAF2, FAM111A, FAM120A, FAM13C, FAM168B, FAM171A1, FAM204A, FAM20C, FAM234A, FAM3C, FAM76A, FAM78B, FAM91A1, FAR1, FARP1, FBLIM1, FBLN1, FBLN2, FBLN5, FBN1, FBXL3, FBXL5, FBXO28, FBXO30, FBXO32, FBXW11, FBXW7, FER, FERMT2, FGF2, FHL1, FHL2, FIBP, FKBP10, FKBP9, FLII, FLNA, FLOT1, FLOT2, FMOD, FN1, FNBP1, FNDC3A, FNDC3B, FOLR2, FOS, FOXN3, FOXO1, FOXP1, FRZB, FSTL1, FUCA1, FXR1, FYCO1, FYRD1, FYTTD1, FZD7, G3BP2, GABARAPL1, GADD45A, GALK2, GALNT1, GALNT2, GAS6, GATA4, GCC2, GDI1, GGCX, GINM1, GJA1, GLG1, GLIS2, GLMP, GLS, GMFB, GNA12, GNA13, GNAI1, GNAQ, GNB5, GNS, GOLGA3, GOLGB1, GOLIM4, GOLM2, GORASP2, GPAT4, GPBP1, GPC1, GPRC5B, GPS2, GPX1, GPX3, GRK5, GRN, GRSF1, GSK3B, GTF2E2, GTF2H5, GTF2I, GYG2, GYS1, H6PD, HACD4, HACE1, HADHA, HAND2, HBP1, HBQ1, HDAC2, HDAC5, HDAC7, HEATR3, HERPUD1, HERPUD2, HIF1A, HIVEP2, HK1, HNRNPLL, HNRNPUL1, HOOK3, HP1BP3, HPCAL1, HSD11B1L, HSD17B4, HSD3B7, HSDL2, HSPG2, HTATSF1, HTRA1, HYAL2, HYCC1, IARS1, IBTK, ICAM1, IDE, IDH1, IDUA, IER5, IFNAR1, IFNGR2, IFT46, IGF1, IGF2BP2, IGF2R, IGFBP4, IGFBP5, IKBIP, IL13RA1, IL6ST, ILRUN, IMMT, INPP5A, INPP5F, INPPL1, IPO5, IPO7, IQGAP1, ISCU, ISM1, IST1, ITFG1, ITGA5, ITGA8, ITGAV, ITGB1, ITGB1BP1, ITGBL1, ITM2C, ITPR1, ITPRID2, ITSN1, JADE1, JAG1, JAM3, JDP2, JMJD1C, JUP, KANK2, KARS1, KCTD10, KCTD3, KDM5B, KDSR, KIAA0513, KIAA0930, KIAA1191, KIF13A, KIF1B, KIF1C, KIFAP3, KITLG, KLF10, KLF13, KLF4, KLHDC3, KLHL24, KLHL42, KMT5A, KPNA1, KPNA3, KPNA4, KRCC1, KTN1, LAMA4, LAMB1, LAMC1, LAMP1, LAMP2, LAMTOR5, LAPTM4B, LARP1, LASP1, LATS2, LEPROT, LGALS3BP, LHFPL6, LIMA1, LIMCH1, LIMK2, LIMS2, LIN7C, LITAF, LLGL1, LMCD1, LMOD1, LOX, LOXL1, LPP, LRRC41, LRRC45, LRRC8A, LRRFIP2, LTBP1, LTBP2, LTBR, LUM, LYRM1, LZTS2, MACF1, MAEA, MAFG, MAN1A1, MAN2A2, MAP1B, MAP3K20, MAP4, MAP4K3, MAP4K4, MAP4K5, MAPK1, MAPK12, MAPK14, MAPK6, MAPK7, MAPK9, MAPKAP1, MAPKAPK2, MARCHF5, MARCHF6, MARCHF7, MARCKS, MAT2B, MATN4, MBNL1, MBNL2, MBTPS1, MCCC1, MDFI, MDFIC, MDM2, MED1, MED13L, MED14, MEF2A, MEF2D, MEGF6, METAP2, METTL9, MEX3D, MFAP4, MFGE8, MFSD12, MGAT4B, MGRN1, MIB1, MICAL3, MIER1, MIMS2, MKNK2, MMP14, MMP2, MOB1A, MORC2, MORC4, MORF4L1, MORN2, MOSMO, MPC2, MPDZ, MPHOSPH8, MRAS, MRC2, MRPL33, MRPL57, MRPL9, MSL3, MSMB, MSRB3, MT-ATP6, MT-CO2, MT-ND2, MT-ND3, MT-ND4, MT-ND5, MTMR6, MTURN, MX1, MXD4, MXRA8, MYCBP2, MYH11, MYLK, MYO10, MYO1D, MYO1E, MYOF, N4BP1, NAA60, NAP1L1, NAPG, NAV1, NAV3, NBR1, NCAM1, NCK2, NCKAP1, NCOA4, NCOA6, NCOR2, NDFIP2, NECTIN3, NEDD9, NEK6, NEK7, NEXN, NF1, NF2, NFE2L1, NFE2L2, NFIA, NFIX, NFKBIZ, NFU1, NGLY1, NIBAN1, NIBAN2, NID1, NID2, NIN, NIPA2, NIPBL, NKAPD1, NMT1, NNT, NOTCH2, NOTCH3, NPAS2, NPEPPS, NPLOC4, NPR3, NPTN, NR1H2, NR2F1, NR2F2, NR2F6, NR3C1, NRAS, NRDC, NSA2, NSD3, NSUN2, NT5C2, NUAK1, NUB1, NUCKS1, NUDCD3, NUDT3, NUFIP2, NUP50, NUS1, NXN, OAS2, OAZ2, OPTN, OS9, OSBPL11, OSBPL8, OSBPL9, OSTM1, OTULIN, OXR1, OXTR, P3H3, P3H4, P4HA1, PABPC4, PACS1, PAFAH1B1, PAFAH1B2, PAK2, PALLD, PALM2AKAP2, PAM, PAPSS1, PAPSS2, PAQR9, PARP3, PARP8, PARVA, PAWR, PBRM1, PCBP1, PCBP2, PCDH18, PCDHGA4, PCGF5, PCM1, PCMTD1, PCNP, PCYOX1, PCYT1A, PDE1A, PDE5A, PDGFD, PDGFRB, PDK1, PDLIM5, PDS5A, PDZD8, PDZRN3, PEG10, PGAP2, PGPEP1, PHACTR2, PHF20L1, PHF6, PHKB, PHLDB2, PHTF2, PI4K2B, PI4KA, PIAS2, PICALM, PIEZO1, PIGT, PIK3R1, PJA2, PKD1, PKD2, PKDCC, PKIA, PKIG, PKN1, PKN2, PLAC9, PLAU, PLBD2, PLCB1, PLD3, PLEKHA3, PLEKHF1, PLEKHO1, PLK2, PLOD2, PLOD3, PLS3, PLXDC2, PMEPA1, PML, PMM1, PNPLA2, PNPLA8, PNRC1, PNRC2, POLDIP2, POLDIP3, PON2, POSTN, PPFIBP1, PPHLN1, PPIC, PPM1A, PPM1G, PPP1R12A, PPP1R14A, PPP1R14B, PPP1R21, PPP2CA, PPP2CB, PPP2R2A, PPP2R5E, PPP3CB, PPP4R1, PPP4R2, PPP4R3B, PRELP, PREP, PRICKLE1, PRICKLE2, PRKAR1A, PRKAR2A, PRKCI, PRKD1, PRKD3, PRKX, PRMT7, PRNP, PROS1, PRRC1, PRRX1, PSAP, PSME1, PTBP3, PTGIS, PTK2B, PTK7, PTP4A1, PTPN11, PTPN12, PTPN13, PTPN18, PTPN21, PTPRA, PTPRS, PUM3, PXDN, PYGL, QARS1, QKI, QSER1, R3HDM1, RAB11B, RAB1A, RAB23, RAB28, RAB31, RAB32, RAB3GAP1, RAB3GAP2, RAB4A, RAB5C, RAB6A, RAB9A, RABEP1, RAF1, RAI14, RALB, RALGPS2, RANBP6, RAP1A, RAP1B, RAP1GDS1, RAP2A, RARG, RASA3, RASL12, RASSF1, RB1CC1, RBM18, RBM5, RBMS1, RBMS3, RBSN, RCAN2, RCN2, REEP3, REST, RFC1, RGL2, RHOB, RHOBTB3, RHOQ, RILPL1, RIOK3, RIPK1, RNASE4, RND3, RNF10, RNF11, RNF115, RNF14, RNF19A, RNF19B, RNF2, RNF38, RNF4, RNPEPL1, RO60, ROBO1, ROCK1, ROCK2, ROMO1, RP9, RPL10, RPL11, RPL15, RPL17-C18orf32, RPL18, RPL21, RPL22L1, RPL23, RPL26, RPL27A, RPL28, RPL3, RPL30, RPL31, RPL34, RPL35, RPL36A-HNRNPH2, RPL37, RPL37A, RPL38, RPL5, RPL7, RPL8, RPLP2, RPS11, RPS12, RPS13, RPS16, RPS17, RPS18, RPS20, RPS21, RPS23, RPS25, RPS27A, RPS28, RPS4X, RPS6, RPS8, RPS9, RSF1, RSRC2, RUNX1T1, RUSC2, RWDD1, RWDD4, RYBP, RYK, S100A1, SAFB, SASH1, SAT1, SBNO1, SCAF11, SCAMP1, SCAMP2, SCAPER, SCARA3, SCARB2, SCYL2, SDCBP, SDF4, SDHD, SEC23A, SEC23IP, SEC24D, SEC63, SECISBP2L, SEL1L, SELENOP, SELENOW, SEMA3C, SEMA3D, SENP6, SEPTIN10, SEPTIN2, SEPTIN7, SEPTIN8, SEPTIN9, SERF2, SERINC1, SERINC3, SERPINE1, SERTAD2, SETD2, SETD3, SETD5, SETD7, SFRP1, SGCE, SGK1, SH3BGR, SH3D19, SH3GLB1, SH3PXD2A, SH3PXD2B, SHC1, SHISA5, SHOC2, SHOX2, SIPA1L1, SIRT2, SKIL, SLC12A4, SLC25A24, SLC25A3, SLC25A36, SLC2A4RG, SLC30A7, SLC30A9, SLC35E2B, SLC38A10, SLC39A7, SLC40A1, SLC44A1, SLC44A2, SLC9A6, SLIRP, SLK, SLMAP, SMAD4, SMAD5, SMAD6, SMAD7, SMAD9, SMAP1, SMAP2, SMARCA2, SMARCA5, SMARCE1, SMIM14, SMIM19, SMIM8, SMTN, SNAP23, SND1, SNF8, SNRPD2, SNTB2, SNW1, SNX14, SNX18, SOCS5, SOD2, SORT1, SOS1, SP3, SPAG9, SPARC, SPIN1, SPOCK3, SPOP, SPRED1, SPRING1, SPRY1, SPRYD3, SPRYD7, SPTAN1, SPTBN1, SRPK1, SRPK2, SS18L2, SSPN, SSRP1, ST8SIA1, STAG2, STAM2, STAT1, STAT3, STAU1, STK16, STK38, STK38L, STOM, STRN3, STT3B, STX12, STX6, SUCLG2, SUMF1, SVEP1, SVIL, SWAP70, SYAP1, SYNC, SYNE2, SYNPO2, SZRD1, TAB2, TADA3, TAF1D, TANC1, TARDBP, TASOR, TAX1BP1, TAX1BP3, TBC1D23, TBC1D9B, TCAF1, TCEA1, TCF12, TCF25, TCF4, TEAD1, TEAD3, TERF2IP, TES, TESK1, TFDP2, TFPI2, TGFB2, TGFB3, TGFBR2, TGIF1, TGM2, TGS1, THBS1, THBS2, TIA1, TIMP3, TJP1, TLK1, TLN1, TM2D1, TM9SF2, TM9SF3, TMA7, TMED10, TMEM101, TMEM106B, TMEM127, TMEM131, TMEM134, TMEM147, TMEM200A, TMEM240, TMEM245, TMEM263, TMEM41B, TMEM50B, TMEM63B, TMEM65, TMEM87B, TMOD3, TMPRSS11F, TMSB10, TMSB4X, TMX3, TMX4, TNFRSF1A, TNFSF12, TNIK, TNIP1, TNPO1, TNRC18, TNRC6B, TNS1, TOB2, TOGARAM1, TOMM7, TOP1, TOR1AIP2, TP53INP1, TPGS1, TPP1, TPR, TPRG1L, TPST1, TPT1, TRAF7, TRAP1, TRIB3, TRIM22, TRIM8, TRIO, TRIP11, TRIP12, TRIP6, TRPC4AP, TSHZ1, TSPAN17, TSPAN3, TSPAN4, TTC14, TTC3, TTLL7, TTYH2, TTYH3, TUBGCP2, TUFM, TULP3, TWF1, TXNDC15, TXNDC5, TXNRD1, UACA, UAP1, UBAP2, UBE2H, UBE2K, UBE2L6, UBE2Q1, UBP1, UBQLN1, UBR4, UBTD2, UBXN2A, UBXN4, UBXN6, UGDH, UGGT1, UGP2, ULK1, ULK2, UQCC3, USF2, USO1, USP14, USP22, USP47, USP6NL, USP9X, UTRN, VAPB, VAT1, VCAN, VCL, VEGFC, VEZF1, VGLL3, VIRMA, VKORC1L1, VOPP1, VPS13C, VPS36, VPS4B, VPS51, VSTM4, VTA1, VTI1B, WAC, WAPL, WASF2, WASF3, WASHC4, WASHC5, WBP1, WBP1L, WDR82, WFS1, WIPI1, WLS, WNK1, WSB1, WSB2, WWTR1, XPC, XPO1, XPO6, YAF2, YAP1, YEATS4, YES1, YIPF4, YIPF5, YTHDC1, YTHDF3, ZBTB38, ZBTB41, ZC2HC1A, ZC3H13, ZC3H6, ZCCHC24, ZDHHC20, ZEB2, ZFAND3, ZFAND6, ZFP36, ZFP36L1, ZFP69B, ZFR, ZHX1, ZMAT3, ZMIZ1, ZMYM2, ZMYND11, ZNF277, ZNF524, ZNF664, ZNFX1, ZYX

Column: 441_2024_3933_MOESM1_ESM.xlsx-EATDS_RPL30_C4-Genes
Genes (1880): A4GALT, AAK1, AARS1, ABHD11, ABHD17A, ACADM, ACAT1, ACBD3, ACER3, ACOT13, ACOT9, ACSL4, ACTA2, ACTB, ACTG1, ACTG2, ACTN1, ACTN4, ACTR10, ACTR2, ACTR3, ACYP1, ADAM12, ADAM9, ADH5, ADI1, ADISSP, ADM, ADRM1, AEBP1, AHR, AHSA1, AIMP1, AIMP2, AKAP9, AKIP1, AKR1B1, ALAS1, ALDH1A1, ALDH1A3, ALDH1L2, ALG5, ALYREF, AMOTL2, ANAPC13, ANKFY1, ANKHD1, ANKRD1, ANKRD12, ANKRD28, ANKRD39, ANLN, ANO6, ANTKMT, ANXA1, ANXA2, ANXA5, ANXA6, ANXA7, AOPEP, AP1S1, AP2M1, AP2S1, AP3D1, AP3S1, APBB1IP, APBB3, APC, APLP2, APP, APRT, ARCN1, AREG, ARF1, ARF4, ARF5, ARF6, ARFGAP3, ARGLU1, ARHGAP21, ARHGAP29, ARHGAP42, ARHGAP5, ARHGDIA, ARHGEF2, ARID4B, ARID5B, ARL1, ARL3, ARL4D, ARL6IP1, ARL6IP5, ARMC1, ARNT, ARPC1B, ARPC2, ARPC3, ARPC4, ARPC5, ARPC5L, ASCC3, ASNS, ASPDH, ASPH, ASRGL1, ATAD2, ATF4, ATF5, ATG3, ATL3, ATP1A1, ATP1B1, ATP2A2, ATP2B1, ATP2B4, ATP5F1A, ATP5F1C, ATP5F1D, ATP5IF1, ATP5MC1, ATP5MC2, ATP5MC3, ATP5ME, ATP5MG, ATP5MK, ATP5PB, ATP5PF, ATP5PO, ATP6AP2, ATP6V0B, ATP6V1E1, ATP6V1F, ATP6V1G1, ATRX, ATXN10, ATXN2, ATXN3, AUP1, AURKAIP1, AXL, B2M, BAZ1A, BBS7, BBX, BCAP29, BCAS4, BCCIP, BCKDK, BCL7C, BCLAF1, BET1, BGN, BIN1, BIRC5, BLVRB, BNIP3, BNIP3L, BOD1L1, BOK, BPNT2, BRD2, BRD4, BRD7, BRI3, BRWD1, BTF3, BTF3L4, BTG3, BUB3, BUD23, BUD31, BZW1, BZW2, C11orf58, C12orf57, C15orf40, C18orf21, C1QBP, C1QTNF1, C1QTNF6, C1orf122, C1orf21, C5orf24, C6orf62, CACYBP, CALCOCO2, CALD1, CALM1, CALM3, CALR, CALU, CAMTA2, CANX, CAP1, CAPG, CAPN2, CAPNS1, CAPRIN1, CAPZA1, CAPZA2, CAPZB, CARHSP1, CARS1, CASP3, CAST, CAV2, CAVIN1, CAVIN3, CBX3, CBX5, CCDC112, CCDC124, CCDC142, CCDC25, CCDC34, CCDC50, CCDC59, CCDC80, CCDC85B, CCDC88A, CCDC90B, CCL2, CCM2, CCN1, CCN2, CCN5, CCNB1, CCNB1IP1, CCND1, CCND2, CCNG1, CCNI, CCNL2, CCNY, CCPG1, CCSER2, CCT3, CCT4, CCT5, CCT6A, CCT7, CCT8, CD151, CD164, CD248, CD44, CD47, CD63, CD79A, CD81, CDC20, CDC34, CDC37, CDC42, CDC42BPA, CDC42EP3, CDC42EP5, CDC50A, CDC5L, CDCA3, CDH11, CDH2, CDK2AP1, CDK4, CDK6, CDKN1A, CDKN3, CDV3, CEBPB, CENPE, CENPF, CEP170, CEP83, CERS2, CFAP298-TCP10L, CFAP69, CFDP1, CFL1, CFL2, CGGBP1, CHAC1, CHCHD1, CHD1, CHD3, CHIC2, CHID1, CHLSN, CHMP2A, CHMP4B, CHRAC1, CHRDL1, CHTOP, CIAO2B, CIB1, CISD2, CISD3, CITED2, CKS2, CLIC4, CLINT1, CLIP1, CLPTM1L, CLTA, CLTB, CLTC, CLU, CMC1, CMPK1, CMSS1, CNBP, CNIH1, CNIH4, CNN1, CNN2, CNN3, CNOT7, COL12A1, COL14A1, COL15A1, COL18A1, COL1A1, COL1A2, COL3A1, COL4A2, COL5A1, COL5A2, COL6A1, COL8A1, COLGALT1, COMMD2, COMT, COPA, COPB1, COPB2, COPS2, COPS3, COPS6, COPZ2, CORO1B, COX20, COX4I1, COX5A, COX5B, COX6A1, COX6A2, COX7A2, COX7A2L, COX7B, COX7C, COX8A, COXFA4, CPNE1, CPNE3, CREB3L1, CRELD2, CRIM1, CRK, CRLF1, CRTAP, CRYAB, CS, CSDE1, CSNK1A1, CSNK1D, CSNK2A2, CSRP1, CSRP2, CST3, CSTB, CTBP1, CTDNEP1, CTDSP2, CTHRC1, CTNNA1, CTNNB1, CTSA, CTSB, CTSC, CTSD, CTSH, CTSV, CTTN, CUTA, CWC15, CXCL2, CXXC5, CYB5A, CYB5B, CYBA, CYC1, CYCS, CYP1B1, CYP20A1, CZIB, DAB2, DARS1, DAZAP1, DBI, DBN1, DBNDD2, DCAF7, DCBLD2, DCN, DCPS, DCTN2, DCTN3, DCTPP1, DCUN1D5, DDAH1, DDAH2, DDIT4, DDOST, DDRGK1, DDX1, DDX17, DDX18, DDX21, DDX24, DDX39A, DDX39B, DDX3X, DDX42, DDX46, DDX5, DEAF1, DEGS1, DEK, DENND2B, DENND2C, DENR, DERL1, DES, DESI2, DHRS3, DHX9, DIABLO, DIAPH3, DKC1, DKK3, DLGAP5, DNAJA1, DNAJA2, DNAJB4, DNAJB6, DNAJC1, DNAJC10, DNAJC2, DNAJC5, DNAJC8, DNASE1L1, DNMT1, DNPH1, DNTTIP2, DPCD, DPM1, DPY30, DPYSL3, DRAP1, DST, DSTN, DTD1, DTYMK, DUSP1, DUT, DYNC1I2, DYNC1LI2, DYNLL1, DYNLT1, DYNLT3, EBNA1BP2, EBPL, ECHDC1, ECHS1, ECM1, ECT2, EEA1, EEF1A1, EEF1B2, EEF1D, EEF1G, EEF2, EFEMP2, EFR3A, EGR1, EHD1, EHD3, EIF1, EIF1AX, EIF1B, EIF2A, EIF2AK4, EIF2S2, EIF3A, EIF3B, EIF3D, EIF3E, EIF3F, EIF3G, EIF3H, EIF3I, EIF3J, EIF3L, EIF3M, EIF4A1, EIF4A2, EIF4A3, EIF4B, EIF4E2, EIF4EBP1, EIF4G2, EIF4G3, EIF4H, EIF5B, EIPR1, ELAVL1, ELOB, ELOC, ELOVL6, EMC3, EMC4, EMC7, EMG1, EMILIN1, EMILIN2, EML4, EMP1, EMP3, ENAH, ENC1, ENG, ENO1, ENO3, ENY2, EPB41L2, EPN1, EPRS1, EPS15, EPS8, ERBB3, ERBIN, ERG28, ERH, ERLEC1, ERP29, ESD, ESM1, ESYT1, ETF1, ETFA, ETV1, EVA1B, EVI5, EXOSC4, EXOSC8, EXT1, EZR, FADS3, FAM114A1, FAM13C, FAM162A, FAM168B, FAM204A, FAM32A, FAM3A, FAM3C, FAM78B, FBL, FBLIM1, FBLN1, FBLN2, FBN1, FBXO22, FBXO9, FCGRT, FDX1, FERMT1, FERMT2, FGF2, FHL1, FHL2, FHL3, FIBP, FKBP10, FKBP14, FKBP2, FKBP3, FKBP4, FKBP7, FKBP8, FKBP9, FLAD1, FLII, FLNA, FLNB, FLNC, FMOD, FN1, FNDC3A, FNDC3B, FOS, FOSL1, FOXP1, FOXS1, FSCN1, FSTL1, FSTL3, FTL, FUNDC2, FUS, FXR1, FYN, G3BP1, G3BP2, G6PD, GADD45A, GADD45GIP1, GALK1, GALK2, GALNT1, GANAB, GARS1, GDI2, GEMIN2, GET1, GET3, GFUS, GGNBP2, GHITM, GID8, GINM1, GJA1, GLI4, GLIPR2, GLRX3, GLRX5, GLS, GLUD1, GMNN, GMPS, GNAI2, GNAI3, GNB1, GNB2, GNG10, GOLGA7, GOLGB1, GOLT1B, GORASP2, GPAA1, GPI, GPS1, GPX4, GPX8, GRB10, GRB2, GRN, GRSF1, GSK3B, GSN, GSPT1, GSTO1, GTF2B, GTF2E2, GTF2F2, GTF2H5, GTF2I, H2AZ1, H3-3A, HACD2, HADHA, HADHB, HAND2, HDAC2, HDGF, HDGFL3, HEBP1, HECTD1, HERPUD1, HEY2, HGS, HIF1A, HIGD1A, HIGD2A, HILPDA, HINT1, HK1, HLTF, HM13, HMG20B, HMGA1, HMGB2, HMGN3, HMMR, HNRNPA0, HNRNPA1, HNRNPA2B1, HNRNPD, HNRNPDL, HNRNPH1, HNRNPH3, HNRNPK, HNRNPM, HNRNPR, HNRNPU, HOOK3, HP1BP3, HPRT1, HRAS, HSBP1, HSD11B1L, HSD17B10, HSF1, HSP90AB1, HSP90B1, HSPA4, HSPA5, HSPA8, HSPA9, HSPB1, HSPB6, HSPD1, HSPE1, HSPG2, HTRA1, HYOU1, HYPK, IAH1, IARS1, ID1, ID2, ID3, IDH2, IDI1, IER3, IFI30, IFITM3, IFNGR2, IFRD2, IFT20, IGF1, IGFBP2, IGFBP5, IGFBP7, IK, IKBIP, IL11, IL33, IL6ST, ILF2, ILF3, ILK, IMP3, IMP4, IPO4, IPO5, IPO7, IQGAP1, IRF2BP2, ISCU, ISG15, ITGA5, ITGA8, ITGAV, ITGB1, ITGB1BP1, ITGB3, ITM2B, ITM2C, IVNS1ABP, JADE1, JAK1, JPT1, KANK2, KARS1, KCMF1, KCNAB3, KDELR2, KDELR3, KGD4, KIAA0930, KIF11, KIF1B, KIF1C, KIF23, KIF2A, KIF5B, KIFAP3, KIN, KITLG, KLF10, KLF4, KLF6, KLHDC2, KMT2E, KPNA2, KPNB1, KRAS, KRTCAP2, KTN1, LAMA4, LAMB1, LAMC1, LAMP1, LAMP2, LAMTOR1, LAMTOR2, LAMTOR3, LAMTOR5, LAP3, LAPTM4A, LARP1, LARS1, LASP1, LEPROTL1, LGALS1, LGALS3, LGMN, LHFPL6, LIMA1, LIMS2, LITAF, LMAN1, LMAN2, LMCD1, LMNA, LMOD1, LOX, LOXL1, LOXL2, LRP10, LRPAP1, LRRC42, LRRC59, LRRFIP1, LRRFIP2, LSAMP, LSM14A, LSM2, LSM3, LSM4, LSM6, LSM7, LSM8, LTAP1, LTBP1, LTBP2, LUC7L3, LUM, LUZP1, LYAR, LYPLA1, M6PR, MACF1, MACROH2A1, MAD2L1, MAGED1, MAGOH, MAGOHB, MANF, MAP1A, MAP1B, MAP1LC3A, MAP1LC3B, MAP2K2, MAP2K3, MAP4, MAP4K4, MAP7D1, MAPK1, MAPK12, MAPK1IP1L, MAPRE1, MARCKS, MARS1, MAT2A, MAZ, MBD2, MBNL1, MCM6, MCM7, MCRIP1, MCUB, MDH1, MDH2, MEA1, MED1, MED13L, MED31, MED4, MED8, MEF2A, MESD, METAP2, METTL21A, MEX3D, MFAP4, MFAP5, MFF, MFGE8, MFRP, MGAT4A, MGMT, MGP, MGST3, MIB1, MICAL1, MICOS13, MICU2, MIEN1, MIER1, MIF, MISP3, MKKS, MKNK2, MLF2, MMADHC, MMP2, MMP23B, MOB4, MORF4L1, MORF4L2, MPC2, MPDZ, MPHOSPH8, MRC2, MRPL11, MRPL13, MRPL15, MRPL17, MRPL18, MRPL2, MRPL20, MRPL22, MRPL24, MRPL27, MRPL33, MRPL35, MRPL36, MRPL37, MRPL38, MRPL40, MRPL43, MRPL51, MRPL52, MRPL55, MRPL57, MRPL58, MRPL9, MRPS10, MRPS12, MRPS14, MRPS15, MRPS18B, MRPS18C, MRPS21, MRPS24, MRPS25, MRPS26, MRPS33, MRPS7, MRTO4, MSL3, MSN, MSRB1, MSRB3, MT-ATP6, MT-CO1, MT-CO2, MT-CO3, MT-CYB, MT-ND1, MT-ND2, MT-ND3, MT-ND4, MT-ND5, MTCH1, MTDH, MTERF3, MTHFD2, MVP, MXRA8, MYBBP1A, MYBL2, MYCBP2, MYDGF, MYL12A, MYL6, MYL9, MYLK, MYO1C, MYO5A, MYOF, NAA20, NAA50, NANS, NAP1L1, NAP1L4, NARS1, NASP, NAXE, NCK1, NCKAP1, NCOA7, NDFIP1, NDUFA1, NDUFA10, NDUFA11, NDUFA13, NDUFA2, NDUFA5, NDUFA8, NDUFA9, NDUFAB1, NDUFB10, NDUFB2, NDUFB3, NDUFB4, NDUFB6, NDUFB7, NDUFB8, NDUFB9, NDUFC2, NDUFS2, NDUFS3, NDUFS4, NDUFS5, NDUFV1, NDUFV2, NECTIN3, NEDD8, NELFE, NENF, NEXN, NFE2L2, NFIC, NFIX, NFU1, NIBAN1, NID2, NIFK, NIN, NIPBL, NME1, NME2, NOL4L, NOL7, NOLC1, NONO, NOP10, NOP56, NOP58, NOTCH2, NOVA1, NPC2, NPEPPS, NPM1, NPM3, NPTN, NPY, NQO2, NR2F1, NRBP1, NSA2, NSD3, NT5C, NT5DC2, NTAN1, NTMT1, NUCKS1, NUCLEOLIN, NUDC, NUDT1, NUDT21, NUDT3, NUDT5, NUF2, NUFIP2, NUP50, NUPR1, NUTF2, NXT1, OAZ1, ODC1, OLA1, OLFML3, OSBPL9, OSTC, OSTF1, OTUB1, OXA1L, P3H1, P3H4, P4HA1, P4HA2, P4HB, PABPC4, PABPN1, PAFAH1B1, PAIP1, PAIP2, PAK1IP1, PAK2, PALLD, PALM2AKAP2, PAM16, PAPOLA, PAPSS2, PARK7, PAWR, PBDC1, PBK, PCBP1, PCBP2, PCLAF, PCM1, PCMT1, PCNA, PCNP, PCOLCE, PCSK1N, PDAP1, PDCD10, PDCD5, PDCD6, PDGFA, PDGFRB, PDHA1, PDIA3, PDIA4, PDIA6, PDLIM5, PDLIM7, PEA15, PEDS1, PEF1, PEG10, PELO, PFDN1, PFDN2, PFDN4, PFDN6, PFKP, PFN1, PGAM1, PGAM5, PGK1, PGLS, PGP, PGRMC1, PHAX, PHB1, PHC2, PHF3, PHF5A, PHGDH, PHLDA2, PHLDB2, PI4K2B, PIGC, PITPNB, PKDCC, PKIA, PLAU, PLEC, PLEKHF1, PLIN2, PLK1, PLK2, PLOD1, PLOD2, PLP2, PLPP1, PLS3, PLSCR3, PMEPA1, PNISR, PNN, PNO1, PNRC1, PNRC2, POLB, POLE4, POLR1D, POLR1F, POLR2D, POLR2E, POLR2F, POLR2G, POLR2I, POLR3D, POMP, POP7, POSTN, PPA1, PPIB, PPIC, PPIG, PPP1CB, PPP1CC, PPP1R12A, PPP1R14B, PPP1R18, PPP1R21, PPP1R35, PPP2CA, PPP2CB, PPP2R1A, PPP2R2A, PPP2R5E, PPP3CA, PPP4C, PPP4R2, PPP4R3B, PRDX1, PRDX2, PRDX3, PRDX4, PRDX5, PRELP, PRKAR1A, PRKCSH, PRMT1, PRPF40A, PRPF6, PRPS1, PRR13, PRRC2A, PRRC2C, PRRX1, PRRX2, PRXL2A, PSAP, PSAT1, PSIP1, PSMA1, PSMA3, PSMA4, PSMA5, PSMA6, PSMA7, PSMB1, PSMB2, PSMB3, PSMB4, PSMB7, PSMB8, PSMC2, PSMC3, PSMC4, PSMC5, PSMC6, PSMD1, PSMD13, PSMD14, PSMD2, PSMD3, PSMD7, PSMD8, PSME2, PSMG4, PSPH, PTBP1, PTBP3, PTGES, PTGES3, PTP4A1, PTP4A2, PTPA, PTPMT1, PTPN11, PTPN13, PTPN18, PTRH1, PTRH2, PTTG1IP, PUF60, PUM1, PUM2, PXDN, PXK, PYCR1, PYGL, QDPR, QKI, QRICH1, R3HDM1, RAB10, RAB11A, RAB11B, RAB18, RAB1A, RAB1B, RAB34, RAB5A, RAB5C, RAB7A, RABAC1, RABEP1, RAC1, RAC3, RACK1, RAD21, RAD23A, RAD23B, RAI14, RALA, RALBP1, RALY, RANBP1, RANBP2, RAP1A, RAP1B, RARS1, RASA1, RASA3, RASAL2, RB1CC1, RBBP7, RBFOX2, RBM14, RBM18, RBM25, RBM39, RBM42, RBM8A, RBMS1, RBMX, RBPJ, RBPMS, RBX1, RCN2, RDX, REEP3, REEP5, RER1, REX1BD, REXO2, RFC1, RFC2, RFESD, RFK, RFNG, RFXANK, RHEB, RHOA, RHOB, RHOD, RHOQ, RIDA, RIOK3, RNF10, RNF121, RNF13, RNF146, RNF181, RNF7, RNH1, RNPS1, ROCK1, ROCK2, RP9, RPA3, RPL10, RPL11, RPL15, RPL17-C18orf32, RPL18, RPL18A, RPL19, RPL21, RPL22, RPL22L1, RPL23, RPL24, RPL26, RPL26L1, RPL27, RPL27A, RPL28, RPL29, RPL3, RPL30, RPL31, RPL32, RPL34, RPL35, RPL36A-HNRNPH2, RPL36AL, RPL37, RPL37A, RPL38, RPL39, RPL4, RPL5, RPL6, RPL7, RPL7L1, RPL8, RPLP0, RPLP2, RPN1, RPN2, RPS11, RPS12, RPS13, RPS15, RPS16, RPS17, RPS18, RPS2, RPS20, RPS21, RPS23, RPS25, RPS27A, RPS28, RPS3A, RPS4X, RPS5, RPS6, RPS8, RPS9, RPSA, RRAGC, RRAS, RRBP1, RSL1D1, RSL24D1, RSRC1, RSRC2, RSU1, RTCB, RTF1, RTN4, RTRAF, RUVBL1, RWDD1, RWDD4, RYK, S100A10, S100A11, S100A2, S100A4, S100A6, SAMM50, SAP18, SAR1A, SAR1B, SARS1, SCAF11, SCAND1, SCP2, SDC2, SDCBP, SDF2, SDF4, SDHB, SDHC, SDHD, SEC11A, SEC11C, SEC13, SEC22B, SEC24D, SEC31A, SEC61A1, SEC61B, SEC61G, SEC62, SEC63, SEL1L, SELENOF, SELENOH, SELENOM, SELENOS, SELENOT, SELENOW, SEMA3C, SEPTIN11, SEPTIN2, SEPTIN7, SEPTIN8, SEPTIN9, SERBP1, SERF2, SERP1, SERPINB6, SERPINE1, SERPINE2, SERPINF1, SERPINH1, SERTAD1, SF3A3, SF3B1, SF3B2, SF3B6, SFPQ, SFRP1, SFRP2, SFRP4, SFT2D1, SGCE, SH3BGR, SH3BGRL3, SH3GLB1, SHISA4, SHMT2, SKA2, SKIC8, SKIL, SKP1, SLC10A3, SLC16A3, SLC1A5, SLC25A1, SLC25A17, SLC25A3, SLC25A4, SLC25A5, SLC2A4RG, SLC35B1, SLC38A2, SLC38A5, SLC39A7, SLC3A2, SLC40A1, SLC7A5, SLTM, SMAP1, SMAP2, SMARCA4, SMARCA5, SMARCB1, SMARCD3, SMARCE1, SMC1A, SMC2, SMC3, SMC4, SMC6, SMCHD1, SMDT1, SMIM15, SMIM19, SMS, SMTN, SMURF2, SND1, SNF8, SNRNP200, SNRNP25, SNRPA1, SNRPC, SNRPD1, SNRPD2, SNRPE, SNRPF, SNTB2, SNU13, SNW1, SNX14, SNX18, SNX3, SNX6, SNX9, SOD1, SOD3, SON, SORT1, SPAG8, SPAG9, SPARC, SPATS2L, SPC24, SPCS1, SPCS2, SPCS3, SPON2, SPTBN1, SQSTM1, SRGAP1, SRI, SRM, SRP14, SRP19, SRP72, SRP9, SRPK1, SRPRA, SRRM1, SRRM2, SRSF10, SRSF11, SRSF3, SRSF4, SRSF6, SRSF7, SRXN1, SS18L2, SSB, SSBP1, SSR1, SSR2, SSR3, SSR4, SSRP1, ST13, ST6GALNAC4, STAG2, STEAP1, STK17A, STK25, STOM, STOML2, STPG4, STRAP, STRN3, STUB1, STX12, STX8, SUCLG1, SUCLG2, SUGT1, SUMO1, SUMO2, SUPT4H1, SURF4, SWI5, SYNCRIP, SYNE2, SYPL1, SYS1, SZRD1, TAF10, TAF1D, TAF9, TAGLN, TALDO1, TARS1, TAX1BP1, TAX1BP3, TBC1D20, TBC1D9B, TBCA, TBCB, TCEA1, TCEA3, TCF25, TCP1, TEAD1, TFDP1, TFG, TGFBR2, TGIF2-RAB5IF, THBS1, THBS2, THOC6, THOC7, THRAP3, THYN1, TIAL1, TIMM10, TIMM17A, TIMM17B, TIMM50, TIMM8B, TIMP1, TJP1, TK1, TKT, TLE1, TLE5, TLN1, TM2D1, TM2D2, TM4SF1, TM9SF3, TMA7, TMBIM6, TMCO1, TMED10, TMED3, TMED4, TMED5, TMEM106C, TMEM11, TMEM129, TMEM147, TMEM160, TMEM165, TMEM208, TMEM223, TMEM263, TMEM47, TMEM50A, TMEM50B, TMEM59, TMEM59L, TMEM70, TMEM98, TMEM9B, TMPRSS11F, TMSB10, TMSB4X, TNC, TNFRSF1B, TNIP1, TNPO3, TNS1, TNS2, TOMM20, TOMM40, TOMM7, TOP1, TOP2A, TOP2B, TOR1A, TPD52L2, TPI1, TPK1, TPM1, TPM3, TPM4, TPR, TPRG1L, TPT1, TPX2, TRA2B, TRAM1, TRAPPC3, TRAPPC4, TRAPPC5, TRIM28, TRIM3, TRIOBP, TRIR, TRMT112, TSC22D4, TSKU, TSLIG3A, TSPAN3, TSPAN31, TSPAN6, TSPO, TSR3, TTC14, TTC3, TTLL12, TUBA1B, TUBB, TUBB2B, TUBB6, TXNDC17, TXNDC5, TXNIP, TXNL1, TXNL4A, TXNRD1, U2SURP, UACA, UAP1, UBA1, UBALD2, UBAP2L, UBB, UBC, UBE2A, UBE2B, UBE2C, UBE2D2, UBE2D3, UBE2K, UBE2M, UBE2NL, UBE2S, UBE2T, UBE2V1, UBL5, UBQLN1, UBXN1, UBXN4, UCHL1, UCHL3, UCHL5, UGDH, UGP2, UNC50, UQCC4, UQCR10, UQCRC1, UQCRC2, UQCRFS1, UQCRQ, UROD, USP1, USP16, USP53, USP7, USP9X, UTP6, UTRN, VAMP5, VAPA, VASN, VASP, VAT1, VBP1, VCL, VCP, VDAC1, VDAC2, VDAC3, VEGFC, VGLL3, VIM, VKORC1, VLDLR, VMP1, VPS25, VPS28, VPS29, VPS35, VPS36, VPS4B, VPS51, VTI1B, WAC, WAPL, WARS1, WASF2, WASHC3, WASL, WBP2, WBP4, WDR1, WDR5, WDR83OS, WFDC1, WRNIP1, WSB1, WTAP, XBP1, XPO4, XPO5, XRN2, XTBD1, YAP1, YBX1, YBX3, YIF1A, YIPF3, YIPF4, YIPF5, YKT6, YTHDF2, YWHAB, YWHAH, YWHAQ, YWHAZ, YY1, ZC3H14, ZC3H15, ZCCHC17, ZCCHC24, ZCRB1, ZDHHC20, ZFAND5, ZFP36L1, ZFP36L2, ZMAT5, ZMIZ1, ZMYND11, ZNF146, ZNF277, ZNF326, ZNF511, ZNF512B, ZNHIT1, ZRANB2, ZYX

Column: 441_2024_3933_MOESM1_ESM.xlsx-Supp_Table-Unnamed_2
Genes (185): ABCA1, ACAT2, ACKR3, ACTG2, ADAMTS2, ADAMTS5, ADGRG6, AHR, AKR1C2, ALDH1A1, ANGPTL2, ANGPTL4, ANKRD1, ANKRD37, ANLN, AREG, ARL4D, ASNS, ASPM, ATAD2, ATF3, AURKB, BBS7, BHLHE40, BIRC5, BNIP3, BST2, CCDC80, CCL2, CCL5, CCN3, CCNB1, CDC20, CDCA3, CDKN1A, CDKN3, CEMIP, CENPE, CENPF, CENPN, CENPU, CIP2A, CKAP2, CKS2, CMPK2, COL12A1, CSPG4, CTH, CTHRC1, CTSC, CTSF, CTSL, CXCL2, CYP51A1, DEPDC1, DES, DHRS3, DIAPH3, DKK2, DLGAP5, ECT2, EGR1, EIF2AK2, ENO3, EPSTI1, FABP5, FBLN1, FBLN2, FBXO32, FBXO39, FDFT1, FDPS, FGF2, FOS, GADD45G, GALK2, GJA1, GPCPD1, GPX1, H2AZ1, HERC5, HERC6, HES1, HMGB2, HMGCS1, HMMR, HPS5, ID1, IDI1, IFI44L, IFIH1, IFIT1, IFITM3, IGF1, IGFBP2, IGFBP5, IL33R, ISG15, ISLR, KIF11, KIF20B, KIF22, KIF23, KIF4A, KITLG, KPNA2, LGALS3, LGALS3BP, LMCD1, LMNB1, LMO7, LRRC59, LUM, LYAR, MAD2L1, MAP3K8, MCM7, MGP, MND1, MSMO1, MT-ATP6, MTHFD2, MX1, MX2, MYBL2, NCAPG, NCAPH, NDC80, NES, NFKBIA, NPM3, NPY, NT5C, NUF2, OAS2, PBK, PCLAF, PDZRN3, PLCB1, PLK1, PML, PRC1, PRELP, PSAT1, RAB11FIP5, RACGAP1, RNASE4, RPA2, RPL22L1, SACK1D, SEMA3C, SFRP1, SFRP2, SGO1, SGO2, SHCBP1, SKA1, SLC16A3, SLC40A1, SLC7A5, SMC4, SOD2, SOD3, SP110, SPC24, SPC25, SST, STEAP1, STMN1, TEX30, TIMP3, TK1, TMEM229A, TNFAIP3, TOP2A, TOPBP1, TPX2, TRIM25, TRIP13, TSPO, TXNIP, UBE2C, UBE2L6, UBE2T, ZNF367
